Paper: PMC11313253
Source: Rummagene, which extracts columns of genes from supplementary tables. Genes are given as human symbols even where the study used another organism, and not in the table's order.

Column: ijms-25-08424.nxml-Table_1-Gene_Name
Genes (21): ANKRD44, ATF7IP, BRCA1, CBR4, CDCA2, DPYS, FAM199X, IQGAP3, ITPRIPL2, KLF5, LARP6, MAPK8, MCCC1, MDK, NRM, POC5, RBPMS2, RHOD, SHROOM2, SIX4, TCF12
